Paper: PMC10351229
Source: Rummagene, which extracts columns of genes from supplementary tables. Genes are given as human symbols even where the study used another organism, and not in the table's order.

Column: bmjopen-2022-065560supp001.pdf-14-Unnamed_3
Genes (10): FAU, HTR1E, RPS21, RPS23, RPS24, RPS25, RPS26, RPS27, RPS28, RPS29

Column: bmjopen-2022-065560.draft_revisions.pdf-60-S8
Caption: Author's manuscript
Genes (7): RPS13, RPS15, RPS16, RPS17, RPS18, RPS19, RPS20
